Gene lists read by software from the paper's tables and supplementary files (Rummagene). Names were converted to human gene symbols, whatever the organism studied; row order is not kept.

Genes (5): C2 C5 ENPP3 PLEKHM1 SEMA4D
Column: Table_4.xlsx-Feuille_1-Space_3

Paper: PMC13716671
